Gene lists read by software from the paper's tables and supplementary files (Rummagene). Names were converted to human gene symbols, whatever the organism studied; row order is not kept.

Genes (17): ACBD3, TFRC, ATP2C1, LDLR, TM9SF2, YWHAQ, SCAMP3, SLC4A7, SLC7A5, SLC38A5, HLA-A, SLC20A1, SLC6A6, ITCH, ATP1A1, FASN, HLA-B
Column: oc7b00582_si_004.xlsx-Summary_of_proteomic_screen-Unnamed_1
Caption: oc7b00582_si_004.xlsx

Paper: PMC5968438
